Paper: PMC4496176 (part 2 of 4)
Gene lists read by software from the paper's tables and supplementary files (Rummagene). Names were converted to human gene symbols, whatever the organism studied; row order is not kept.

Column: oncotarget-06-8687-s002.xls-breast_down-regulated-Unnamed_67
Caption: and 2145 genes were dysregulated in breast and prostate tumor stromal, respectively (shown in **Supplementary File 2**)
Genes (25): POLR1D, POLR3A, POLR1C, POLR2A, POLR3D, POLR3C, POLR2H, POLR2K, POLR1B, POLR1H, POLR2E, POLR2B, POLR3K, POLR3H, POLR2J, POLR2G, POLR3G, POLR2I, POLR2D, POLR2F, POLR2L, POLR3F, POLR2C, POLR3GL, POLR3B

Column: oncotarget-06-8687-s002.xls-breast_down-regulated-Unnamed_69
Caption: and 2145 genes were dysregulated in breast and prostate tumor stromal, respectively (shown in **Supplementary File 2**)
Genes (31): TAF1, GTF2A1, TAF11, TBPL1, TAF5, GTF2F1, TAF9, STON1, GTF2A2, GTF2I, GTF2A1L, GTF2B, TAF7L, TAF10, TAF4B, TAF9B, TBP, TAF2, TAF6L, TAF6, GTF2H1, GTF2IRD1, TAF1L, GTF2F2, TAF12, TAF7, TAF5L, GTF2E1, GTF2E2, GTF2H4, GTF2H2

Column: oncotarget-06-8687-s002.xls-breast_down-regulated-Unnamed_71; oncotarget-06-8687-s002.xls-prostate_up-regulated-Unnamed_37
Caption: and 2145 genes were dysregulated in breast and prostate tumor stromal, respectively (shown in **Supplementary File 2**)
Genes (35): POLA2, RNASEH2A, POLA1, MCM7, RPA1, POLE3, POLE, RFC2, RNASEH2B, MCM4, LIG1, PRIM2, RNASEH1, DNA2, RPA3, POLE4, POLD4, POLD1, RNASEH2C, POLD3, WSB2, RFC4, RFC3, RPA4, RFC1, MCM3, POLE2, MCM2, MCM5, MCM6, RPA2, PCNA, PRIM1, POLD2, FEN1

Column: oncotarget-06-8687-s002.xls-breast_down-regulated-Unnamed_73
Caption: and 2145 genes were dysregulated in breast and prostate tumor stromal, respectively (shown in **Supplementary File 2**)
Genes (41): PSMD6, PSMD8, PSMD11, PSMB2, PSMB9, PSMA1, PSMA5, PSMD12, PSME2, PSMB1, PSMD4, PSMB3, POMP, PSMA7, PSMB6, PSMB10, PSMC2, PSMC1, PSMC4, PSMA2, PSMA3, PSMB5, PSMD2, PSMA4, PSMD1, PSMA8, PSMB4, PSMB7, PSMD7, PSMC6, IFNG, PSMC5, PSMB8, PSMF1, PSMD13, PSMC3, PSME3, PSME4, PSMD3, PSME1, PSMD14

Column: oncotarget-06-8687-s002.xls-breast_down-regulated-Unnamed_75
Caption: and 2145 genes were dysregulated in breast and prostate tumor stromal, respectively (shown in **Supplementary File 2**)
Genes (23): SRP9, HSPA5, SRPRA, SEC11A, SRP54, SPCS1, SPCS3, SRP68, SEC62, SEC63, SEC61B, SPCS2, SRPRB, SEC11C, SRP14, IMMP2L, SRP72, SEC61G, IMMP1L, SEC61A1, SEC61A2, OXA1L, SRP19

Column: oncotarget-06-8687-s002.xls-breast_down-regulated-Unnamed_77
Caption: and 2145 genes were dysregulated in breast and prostate tumor stromal, respectively (shown in **Supplementary File 2**)
Genes (42): WSB2, POLD2, GTF2H2, POLD4, RPA1, MNAT1, ERCC8, RBX1, POLE, ERCC4, PCNA, ERCC5, POLE3, CDK7, LIG1, RFC1, XPA, RPA4, RFC3, POLE2, GTF2H1, RAD23B, ERCC2, CETN2, ERCC3, RFC4, DDB2, ERCC1, DDB1, POLD3, POLD1, CUL4A, GTF2H5, GTF2H4, RPA2, RAD23A, RFC2, CUL4B, POLE4, CCNH, RPA3, XPC

Column: oncotarget-06-8687-s002.xls-breast_down-regulated-Unnamed_79
Caption: and 2145 genes were dysregulated in breast and prostate tumor stromal, respectively (shown in **Supplementary File 2**)
Genes (25): BRCA2, RAD50, XRCC3, MRE11, RPA2, EME1, XRCC2, RAD51B, RPA1, NBN, RPA3, POLD2, RAD51, RAD54L, POLD4, TOP3B, RAD52, POLD1, RAD51D, POLD3, RAD51C, TOP3A, RPA4, BLM, MUS81

Column: oncotarget-06-8687-s002.xls-breast_down-regulated-Unnamed_81
Caption: and 2145 genes were dysregulated in breast and prostate tumor stromal, respectively (shown in **Supplementary File 2**)
Genes (119): HDAC1, TFDP1, ANAPC7, SKP2, TFDP2, ORC1, EP300, PKMYT1, RBX1, CDK1, MCM3, MAD2L1, SFN, MYC, MCM2, CCNA1, ANAPC2, DBF4, SMAD4, HDAC2, BUB3, PLK1, CDC6, CCNA2, SMC1A, GSK3B, CDC14A, CDC25C, CDK6, E2F2, PTTG1, MCM4, SMC1B, YWHAE, YWHAQ, WEE1, CDC25A, CCND1, CDC7, CCNE2, GADD45A, ABL1, CCND3, TTK, ESPL1, ORC5, CDKN1A, TGFB3, FZR1, CDC16, RBL2, MCM6, CDKN2A, MDM2, ORC2, CDKN2B, TP53, MCM5, PTTG2, RAD21, E2F3, MAD2L2, CCNB2, MCM7, SMAD2, ATM, STAG2, TGFB1, CCNB1, MAD1L1, CDK2, ORC3, CCNE1, CDC25B, CDKN1B, ANAPC4, CCND2, CDC26, ATR, CDKN2C, CCNB3, ORC4, CDK7, SMC3, YWHAG, RBL1, CDKN2D, GADD45B, BUB1, CHEK2, CUL1, GADD45G, E2F1, RB1, CDC20, ANAPC11, CDKN1C, ORC6, YWHAH, BUB1B, YWHAZ, E2F4, CDC23, PRKDC, TGFB2, STAG1, CDC27, ANAPC13, SMAD3, CDC14B, ANAPC10, ZBTB17, CDC45, PCNA, CCNH, CREBBP, CDK4, SKP1, YWHAB

Column: oncotarget-06-8687-s002.xls-breast_down-regulated-Unnamed_83
Caption: and 2145 genes were dysregulated in breast and prostate tumor stromal, respectively (shown in **Supplementary File 2**)
Genes (104): AR, MAD2L1, PRKACB, PPP2CA, CPEB1, RPS6KA3, ADCY7, YWHAZ, PPP2R1A, PKMYT1, CAMK2D, ADCY8, BTRC, ESPL1, CAMK2A, PTTG2, ANAPC13, SGO1, PLK1, SPDYA, PGR, SKP1, CDC27, PPP2R5A, PPP2R5E, BUB1, RPS6KA2, CDK1, SMC3, CDK2, SMC1A, ITPR1, ANAPC2, CDC26, PPP2CB, ADCY1, CALML3, PRKACG, MAPK1, FBXW11, CALML6, CALM3, RBX1, PPP2R5D, MAD2L2, INS, CAMK2B, PRKX, FBXO43, PRKACA, IGF1R, ITPR3, CALML5, ITPR2, YWHAG, CCNE1, ANAPC11, AURKA, PPP3R2, MAPK12, ANAPC10, CUL1, PPP1CC, ANAPC4, CAMK2G, SLK, YWHAH, SMC1B, ANAPC7, YWHAB, PPP2R5B, REC8, CDC16, RPS6KA1, MOS, PPP1CA, CHP2, PPP2R1B, IGF1, CDC23, ADCY4, CCNB2, PPP3R1, CDC25C, CDC20, PPP1CB, CCNE2, MAP2K1, PPP3CB, FBXO5, ADCY6, ADCY3, CCNB1, MAPK3, PTTG1, RPS6KA6, PPP2R5C, PPP3CA, STAG3, YWHAE, ADCY9, YWHAQ, ADCY5, PLCZ1

Column: oncotarget-06-8687-s002.xls-breast_down-regulated-Unnamed_85
Caption: and 2145 genes were dysregulated in breast and prostate tumor stromal, respectively (shown in **Supplementary File 2**)
Genes (64): CCNE1, TNFRSF10B, CASP8, BAX, RRM2, CD82, CDKN2A, IGF1, CCND3, CYCS, ATM, CDKN1A, CASP9, PTEN, BID, BBC3, ADGRB1, SERPINE1, CDK2, CCNB1, CCND2, CDK6, GADD45B, CHEK2, SFN, TSC2, TP53I3, ATR, GADD45G, CASP3, RRM2B, CCNE2, CDK1, PERP, SESN1, CCND1, TP73, CCNG2, RCHY1, SIAH1, SESN2, TP53, EI24, CDK4, STEAP3, APAF1, MDM2, CCNB3, GTSE1, COP1, TP53AIP1, SERPINB5, GADD45A, DDB2, ZMAT3, IGFBP3, MDM4, PIDD1, RPRM, PMAIP1, CCNG1, SHISA5, FAS, CCNB2

Column: oncotarget-06-8687-s002.xls-breast_down-regulated-Unnamed_87
Caption: and 2145 genes were dysregulated in breast and prostate tumor stromal, respectively (shown in **Supplementary File 2**)
Genes (129): UBE2M, UBE2D4, SYVN1, CUL2, UBR5, BIRC6, UBE2H, FBXW8, SIAH1, UBE3A, FANCL, UBE2L6, FBXO2, RNF7, BIRC2, FZR1, TRAF6, UBE2B, UBA3, HERC4, ELOB, SOCS1, CUL4B, HERC3, UBE2K, CBLC, UBE2E3, CDC34, UBA7, FBXW7, COP1, ITCH, UBE2R2, UBOX5, NEDD4, UBE2Z, UBE2NL, ELOC, UBE4A, WWP2, FBXO4, PML, UBE2D2, SAE1, RHOBTB1, HERC1, MAP3K1, MGRN1, UBE2E2, SMURF1, HERC2, UBE2L3, PIAS2, UBE2G1, PIAS4, PPIL2, CUL4A, ANAPC2, UBE2J1, SOCS3, CDC20, UBE2N, UBE2QL1, RBX1, ERCC8, TRIM32, FBXW11, SMURF2, KEAP1, DET1, CUL3, UBE2F, TRIP12, XIAP, CUL5, STUB1, UBE4B, CDC16, ANAPC11, PRPF19, ANAPC13, UBE2O, UBE2E1, UBE2A, BIRC3, AIRE, UBE3B, UBE2Q2, UBE2D3, CUL1, CDC26, UBE2J2, DDB2, WWP1, SKP1, UBE2I, PRKN, ANAPC4, RCHY1, KLHL9, CDC27, NEDD4L, PIAS3, CBL, TRIM37, UBA1, CUL7, BRCA1, MDM2, KLHL13, BTRC, UBE2Q1, ANAPC7, CDC23, PIAS1, UBE2G2, UBE2C, UBE2D1, ANAPC10, UBE2U, DDB1, SKP2, MID1, UBA6, VHL, HUWE1, RHOBTB2, UBE2S, CBLB

Column: oncotarget-06-8687-s002.xls-breast_down-regulated-Unnamed_89
Caption: and 2145 genes were dysregulated in breast and prostate tumor stromal, respectively (shown in **Supplementary File 2**)
Genes (34): GOSR2, VTI1A, VAMP8, STX2, STX17, SNAP23, STX16, BNIP1, STX6, STX11, SEC22B, STX18, STX1A, STX8, VAMP1, STX19, GOSR1, STX4, STX1B, SNAP25, YKT6, STX7, BET1, VAMP4, VAMP2, STX10, STX3, BET1L, SNAP29, VAMP3, VTI1B, VAMP5, VAMP7, USE1

Column: oncotarget-06-8687-s002.xls-breast_down-regulated-Unnamed_91
Caption: and 2145 genes were dysregulated in breast and prostate tumor stromal, respectively (shown in **Supplementary File 2**)
Genes (159): MAPK9, ATXN3L, DNAJC5G, XBP1, SEC62, ATF6, SEC31B, SAR1A, UBE2D3, UBE2E3, AMFR, RAD23A, TRAM1, MAN1B1, EIF2AK4, TRAF2, EDEM3, UBQLN3, DNAJC1, HSP90B1, ATXN3, UBE2E2, ERP29, SEC31A, SEC13, TUSC3, PDIA4, DERL2, STT3A, UBQLNL, LMAN2, DDIT3, HSP90AA1, UBE2G1, HSP90AB1, CRYAB, SAR1B, MAP2K7, EDEM1, SEC24D, BAG2, ERO1B, UBE2J1, SIL1, DNAJA2, PDIA6, SVIP, DNAJC5, SSR4, ATF4, SEC24B, UGGT1, UBQLN1, DNAJB2, DERL3, HSPA2, SEC61G, GANAB, MAPK8, RPN2, DNAJB12, SKP1, SEC23A, UBQLN2, SEC24C, PREB, CRYAA, PPP1R15A, SEL1L, MBTPS2, DNAJB11, FBXO6, SEC24A, OS9, UFD1, UBQLN4, EIF2S1, HSPA6, ERO1A, HSPA4L, HSPA1L, CAPN2, DNAJA1, SSR1, MBTPS1, UBE2G2, DERL1, PRKCSH, CUL1, MAN1A1, RPN1, SSR2, EDEM2, SSR3, EIF2AK1, MOGS, NPLOC4, DAD1, LMAN1L, SEC61A2, SEC23B, NSFL1C, VCP, DDOST, ATF6B, BCAP31, DNAJC3, CANX, SYVN1, UGGT2, BAG1, LMAN1, SEC61B, P4HB, UBXN6, DNAJB1, CKAP4, MAP3K5, SEC63, UBE4B, RRBP1, NFE2L2, ERN1, EIF2AK2, MAN1C1, STT3B, WFS1, UBE2D4, BAX, EIF2AK3, MAN1A2, FBXO2, CAPN1, BCL2, RAD23B, HSPA5, RBX1, SELENOS, STUB1, CALR, DNAJC5B, HSPH1, UBE2D2, PRKN, UBE2J2, HYOU1, UBE2D1, PLAA, MAPK10, DNAJC10, SEC61A1, ERLEC1, BAK1, RNF5, UBE2E1, NGLY1, HSPBP1, YOD1, PDIA3

Column: oncotarget-06-8687-s002.xls-breast_down-regulated-Unnamed_93
Caption: and 2145 genes were dysregulated in breast and prostate tumor stromal, respectively (shown in **Supplementary File 2**)
Genes (118): CTSE, MCOLN1, PLA2G15, IDUA, CLN5, MFSD8, GAA, ACP5, CLN3, ATP6AP1, GGA3, ATP6V0D2, LAMP1, ABCB9, SGSH, AP1S3, SLC11A1, LAMP2, AP3S1, AP1B1, AGA, DNASE2, AP3M1, AP1S2, GNS, AP1S1, ACP2, IDS, CTNS, GALC, NPC2, ATP6V0A1, CTSB, CD68, HGSNAT, CTSA, GLB1, M6PR, PSAPL1, TPP1, ATP6V1H, CTSD, CTSH, AP1M1, NPC1, AP4S1, HEXA, ASAH1, CTSC, GM2A, LAPTM5, CD164, ATP6V0D1, SMPD1, CLTCL1, SUMF1, AP3M2, PPT1, AP1M2, ARSA, MAN2B1, GALNS, NAGPA, CLTC, DNASE2B, NEU1, CTSF, ATP6V0A2, SLC11A2, HYAL1, ATP6V0A4, LGMN, AP3B2, LAPTM4B, ARSG, CD63, CTSZ, MANBA, LIPA, AP3D1, AP4M1, FUCA1, CTSW, GNPTAB, ABCA2, CTSL, AP1G1, NAGA, LAMP3, NAGLU, CTSS, NAPSA, ATP6V0B, SCARB2, PSAP, CTSG, AP4B1, CLTB, GGA2, HEXB, SORT1, IGF2R, GNPTG, CLTA, AP3B1, TCIRG1, GGA1, LAPTM4A, CTSO, CTSV, GUSB, AP4E1, GLA, SLC17A5, ARSB, ENTPD4, CTSK, ATP6V0C

Column: oncotarget-06-8687-s002.xls-breast_down-regulated-Unnamed_95
Caption: and 2145 genes were dysregulated in breast and prostate tumor stromal, respectively (shown in **Supplementary File 2**)
Genes (188): F2R, IGF1R, RAB11FIP5, CAV2, PSD2, CHMP4B, IQSEC2, ARFGAP2, CXCR2, GIT2, STAM2, IQSEC3, CLTCL1, RAB11A, LDLRAP1, SMAP2, RAB22A, CAV3, RAB5C, RAB11FIP4, DNM1L, CCR5, CXCR4, PIP5KL1, AP2B1, ASAP1, CXCR1, PIP5K1B, VPS37C, SH3GLB2, FOLR2, CSF1R, ADRB3, RET, TGFB2, MVB12A, SMURF1, HLA-G, TGFBR2, PLD2, RAB11FIP3, PARD6G, EPN3, TGFB3, GRK1, ACAP2, CHMP2A, FLT1, IQSEC1, IL2RA, ACAP3, SMAD3, ASAP3, PARD3, KDR, RAB7A, RHOA, ARRB2, CLTA, LDLR, SH3KBP1, EHD2, PLD1, SH3GLB1, EGF, VPS37D, ASAP2, SH3GL3, VPS37A, ITCH, MET, NEDD4L, RUFY1, GRK7, ACAP1, SRC, CHMP1B, VPS4B, FOLR3, RAB31, EPN1, SMAD7, PIP5K1C, FGFR3, STAMBP, GIT1, RBSN, ARFGAP1, CHMP5, AP2A1, ARFGAP3, ARAP3, GRK6, EHD1, RABEP1, EPN2, CBL, HRAS, AP2S1, EPS15, CAV1, VPS36, CHMP4C, TRAF6, SH3GL2, ADRB2, DNAJC6, GRK2, EGFR, PIP5K1A, USP8, VPS28, FGFR2, HLA-B, ERBB3, GRK3, ARRB1, RAB11B, MDM2, SMAP1, DNM1, SNF8, IL2RB, PSD3, VPS45, IL2RG, PARD6B, DAB2, TFRC, HLA-C, VPS37B, EHD3, AP2A2, PDGFRA, HSPA1L, ADRB1, GRK5, HSPA6, KIT, STAM, HSPA2, CLTC, FGFR4, HLA-E, SH3GL1, PARD6A, NEDD4, PRKCI, PSD, CBLC, VPS25, ARF6, NTRK1, CHMP4A, CDC42, ERBB4, RAB5B, EEA1, ZFYVE9, FOLR1, DNM3, AP2M1, EHD4, CHMP6, PRKCZ, PDCD6IP, TSG101, AGAP2, CLTB, PML, CHMP2B, HGS, VPS4A, SMAD2, SMURF2, ARAP2, WWP1, HLA-A, VTA1, RAB11FIP2, HLA-F, RAB11FIP1, DNM2, ARAP1, CBLB, SMAD6, TGFB1, PSD4

Column: oncotarget-06-8687-s002.xls-breast_down-regulated-Unnamed_97
Caption: and 2145 genes were dysregulated in breast and prostate tumor stromal, respectively (shown in **Supplementary File 2**)
Genes (133): SEC61B, ATP6V0D2, PIKFYVE, ITGB2, HLA-DPA1, ATP6V1A, HLA-DQA1, RAB5B, ITGB3, SEC61A1, ATP6V0B, COLEC11, ATP6V1C1, DYNC1I1, RAB7B, DYNC1H1, ATP6V1E1, CD14, HLA-E, LAMP2, TUBB3, LAMP1, CTSL, TLR4, TUBA8, FCAR, SFTPD, CYBB, HLA-DPB1, TAP1, COLEC12, TUBB, TUBB2A, HLA-G, RAC1, CLEC7A, SCARB1, NOX3, TLR6, CALR, DYNC2H1, NCF2, HLA-DMA, ATP6V1B1, THBS3, RILP, OLR1, ACTG1, CYBA, SEC61G, ITGAV, MPO, FCGR3B, DYNC1LI1, TUBA4A, CD36, STX12, HLA-DRA, TUBB4B, HLA-F, THBS2, SEC61A2, ATP6V0E1, FCGR2C, NOX1, HLA-A, ATP6V0A1, TFRC, VAMP3, HLA-DRB4, FCGR2B, M6PR, ITGB5, ITGA2, NCF4, PIK3C3, TCIRG1, TAP2, ATP6V1G1, ATP6V1G2, MSR1, CLEC4M, ITGAM, C3, ATP6V0A4, ITGB1, CD209, ATP6V0C, TLR2, HLA-C, ATP6V1C2, TUBB1, CORO1A, MBL2, ATP6V1D, TUBB6, C1R, HGS, ATP6AP1, MARCO, HLA-DOB, CTSS, ATP6V1H, TUBA1A, ATP6V1B2, COMP, SEC22B, ACTB, RAB7A, ATP6V0E2, MRC2, ITGA5, ATP6V1G3, FCGR2A, HLA-B, NOS1, ATP6V0A2, HLA-DOA, TUBA1C, THBS4, RAB5C, DYNC1LI2, STX18, TUBA1B, HLA-DMB, ATP6V0D1, STX7, EEA1, TUBB2B, TUBAL3, FCGR1A, ATP6V1F, CANX

Column: oncotarget-06-8687-s002.xls-breast_down-regulated-Unnamed_99
Caption: and 2145 genes were dysregulated in breast and prostate tumor stromal, respectively (shown in **Supplementary File 2**)
Genes (77): PEX2, PMVK, IDH1, MVK, ACSL6, ACOX1, PEX11B, PEX16, PIPOX, ACOX2, EPHX2, PEX7, PEX13, SOD1, ABCD2, CROT, ACOT8, SCP2, GSTK1, GNPAT, HAO2, ABCD3, PEX19, PEX12, PEX11A, FAR1, HAO1, ECH1, ACSL1, MPV17L, PXMP2, PECR, ACSBG2, PEX5, ACSL4, DDO, BAAT, SLC27A2, ECI2, PEX10, PEX6, ACSL5, ABCD1, ACSL3, NUDT12, AGPS, IDH2, ABCD4, EHHADH, AGXT, MPV17, SLC25A17, PRDX5, PEX26, PEX14, PXMP4, PAOX, PEX11G, XDH, CAT, SOD2, PRDX1, DECR2, HACL1, CRAT, MLYCD, PHYH, PEX1, DAO, HSD17B4, NUDT19, NOS2, ACAA1, AMACR, PEX3, HMGCL, ACOX3

Column: oncotarget-06-8687-s002.xls-breast_down-regulated-Unnamed_101
Caption: and 2145 genes were dysregulated in breast and prostate tumor stromal, respectively (shown in **Supplementary File 2**)
Genes (73): COX6A2, COX8C, RYR2, CACNG4, CACNB2, COX6B2, UQCRC2, ATP1A1, UQCRFS1, MT-CO1, COX7C, COX6C, CACNG2, CACNA2D4, MYH6, CACNA2D1, TNNC1, SLC8A1, ACTC1, COX8A, CYC1, CACNB4, UQCR11, ATP1B1, MT-CO2, MYL3, COX4I2, ATP1B2, COX7A1, FXYD2, UQCRC1, CACNG3, CACNA1F, CACNA2D2, CACNG5, CACNG7, ATP1A4, CACNA1C, CACNA2D3, CACNA1D, SLC9A6, CACNA1S, ATP1B4, CACNG6, COX7A2, ATP2A2, UQCR10, COX7B2, CACNB1, MYH7, TPM2, COX5A, CACNB3, TNNI3, COX4I1, UQCRB, TNNT2, MYL2, ATP1A2, ATP1A3, ATP1B3, CACNG8, TPM4, COX5B, COX6B1, COX7A2L, UQCRQ, COX7B, TPM1, CACNG1, TPM3, MT-CO3, COX6A1

Column: oncotarget-06-8687-s002.xls-breast_down-regulated-Unnamed_103
Caption: and 2145 genes were dysregulated in breast and prostate tumor stromal, respectively (shown in **Supplementary File 2**)
Genes (122): MITF, TNFRSF1A, MAPK1, TEC, LILRA6, ITGB3, CYLD, TYROBP, TRAF6, MAPK12, AKT1, MAPK14, IFNG, NCF4, SOCS1, IKBKG, FCGR1A, NOX3, MAP2K1, LCP2, RAC1, TNFRSF11B, CREB1, TAB1, PIK3CA, TGFB1, CYBB, PIK3CD, LILRB4, SIRPA, MAP2K7, IFNAR1, LILRA1, FYN, NFKB1, FOSL2, TREM2, NFKBIA, SOCS3, JAK1, FCGR3B, SIRPG, IFNAR2, GAB2, FHL2, PPP3CB, LILRA2, MAPK3, MAPK13, PPP3CA, AKT2, IFNB1, NFKB2, RELA, FCGR2C, PIK3R3, TNFRSF11A, CSF1, CAMK4, PIK3CB, MAP3K14, FCGR2A, MAPK9, OSCAR, CHUK, FOSB, BLNK, SIRPB1, TGFBR2, PIK3R5, BTK, PIK3R1, NOX1, NFATC1, PIK3R2, MAP2K6, TRAF2, MAPK10, AKT3, LILRA4, IRF9, RELB, CYBA, PPARG, IL1A, IFNGR1, LILRB2, LILRB1, GRB2, TNF, CSF1R, FOS, JUN, CALCR, FOSL1, IL1R1, TYK2, STAT2, CTSK, LCK, MAPK8, NFATC2, TGFB2, LILRB5, MAPK11, LILRA3, SQSTM1, MAP3K7, JUNB, IKBKB, SYK, IL1B, PLCG2, SPI1, PIK3CG, ACP5, JUND, TAB2, TNFSF11, IFNGR2, FCGR2B, NCF2

Column: oncotarget-06-8687-s002.xls-breast_down-regulated-Unnamed_105
Caption: and 2145 genes were dysregulated in breast and prostate tumor stromal, respectively (shown in **Supplementary File 2**)
Genes (125): CLDN10, CNTNAP2, ITGAM, PTPRM, ICOSLG, HLA-DRB4, NCAM2, HLA-G, MAG, CLDN1, MPZL1, ICOS, NRCAM, ITGA6, CNTNAP1, NRXN2, CLDN7, CDH1, CD58, GLG1, NEGR1, HLA-A, CNTN2, MADCAM1, CD99, ITGA8, PTPRC, CDH4, ITGA9, CLDN11, CD226, CLDN6, NFASC, HLA-DPB1, HLA-DPA1, CLDN9, NCAM1, CD40LG, SDC3, CLDN8, PECAM1, PVR, CDH15, CD28, SELPLG, NECTIN3, NEO1, CD6, HLA-DMB, HLA-DOB, MPZ, NLGN2, CD2, L1CAM, CD40, CD4, ITGA4, F11R, CLDN19, ICAM3, ITGB7, CLDN18, CD276, ITGAL, NLGN1, JAM3, ICAM2, CLDN23, CLDN14, HLA-B, CD86, VCAN, NECTIN2, NLGN3, CLDN2, CDH3, CD22, SDC4, HLA-F, SDC1, HLA-DRA, ITGB1, PDCD1LG2, JAM2, CLDN20, NECTIN1, HLA-DMA, CD80, ALCAM, ITGAV, CTLA4, SIGLEC1, SELP, HLA-E, CDH2, CD34, CLDN4, ICAM1, CD8A, CLDN3, SPN, VCAM1, PTPRF, CLDN16, NRXN3, HLA-DQA1, CLDN15, CDH5, NRXN1, OCLN, CLDN5, ESAM, ITGB2, SDC2, CD274, NLGN4X, SELL, CNTN1, SELE, HLA-C, PDCD1, CLDN17, CADM3, CADM1, HLA-DOA

Column: oncotarget-06-8687-s002.xls-breast_down-regulated-Unnamed_107
Caption: and 2145 genes were dysregulated in breast and prostate tumor stromal, respectively (shown in **Supplementary File 2**)
Genes (61): KLRC4, KIR2DS3, CTSL, B2M, HSPA4, HLA-A, HLA-DMA, CALR, KIR2DS1, PSME1, KIR3DL1, IFNG, TNF, NFYA, HSPA6, IFI30, KIR2DS5, PDIA3, HLA-B, TAPBP, HSP90AA1, KIR2DL4, HLA-DMB, HLA-DOB, KLRC3, PSME2, RFXANK, RFXAP, KIR3DL3, CANX, HLA-F, HLA-DPA1, CIITA, TAP1, CREB1, KIR2DL3, HLA-G, HLA-DPB1, HLA-DOA, LGMN, CTSB, HLA-E, PSME3, HSPA5, HLA-DRA, NFYC, RFX5, CD8A, NFYB, HSPA1L, KLRD1, HLA-DRB4, CD74, CD4, HLA-DQA1, HSPA2, CTSS, TAP2, HSP90AB1, HLA-C, KIR2DL2

Column: oncotarget-06-8687-s002.xls-breast_down-regulated-Unnamed_109
Caption: and 2145 genes were dysregulated in breast and prostate tumor stromal, respectively (shown in **Supplementary File 2**)
Genes (97): TNF, TICAM1, IRF3, IRAK4, TRAF6, CCL4, CTSK, TLR1, IFNA6, FOS, IFNA10, IKBKB, PIK3CD, IRAK1, MAPK9, TLR9, PIK3CB, MAPK10, MAP2K4, IFNA7, TIRAP, IFNAR2, MAPK8, IKBKE, TLR5, IL1B, FADD, PIK3R1, TAB2, TLR6, IRF5, IFNA17, IKBKG, CD14, MAP2K2, MAP3K7, PIK3CG, MAPK14, CXCL10, TLR2, IFNA4, IL12A, TBK1, MAP2K3, IFNB1, IFNA21, RELA, IFNAR1, MAP2K1, AKT2, CXCL11, RAC1, AKT1, MAPK1, PIK3CA, CD80, IL12B, CCL5, TAB1, IRF7, IFNA14, MAPK11, NFKB1, TLR8, PIK3R5, NFKBIA, JUN, CXCL8, IFNA16, PIK3R3, CASP8, AKT3, CXCL9, CD86, MAP2K6, TRAF3, CD40, IFNA1, IFNA2, CHUK, TOLLIP, MYD88, IL6, IFNA5, PIK3R2, LY96, MAPK12, RIPK1, MAPK13, TLR7, IFNA8, MAPK3, MAP3K8, TLR4, LBP, MAP2K7, TLR3

Column: oncotarget-06-8687-s002.xls-breast_down-regulated-Unnamed_111
Caption: and 2145 genes were dysregulated in breast and prostate tumor stromal, respectively (shown in **Supplementary File 2**)
Genes (111): MMP9, RHOH, MSN, CLDN3, NCF4, ITK, PXN, PTPN11, CLDN6, RHOA, MYL12A, CLDN2, VASP, MAPK12, CYBB, MYL12B, ACTB, CLDN18, MAPK11, PIK3CB, CLDN11, PTK2B, MYL7, CDH5, CLDN20, MAPK13, MYL5, PLCG1, ARHGAP35, VAV1, ITGAM, CTNNA2, CTNNA3, CLDN14, RASSF5, RAC2, PIK3CD, GNAI1, CLDN7, F11R, JAM3, PTK2, GNAI3, CLDN5, PIK3R5, VAV3, CLDN8, CLDN9, CLDN1, ACTN2, TXK, RAP1A, NCF2, ITGB2, MYL10, PIK3R2, THY1, ACTN1, CDC42, JAM2, BCAR1, VAV2, VCL, CYBA, RAC1, ITGAL, ICAM1, RAP1B, SIPA1, EZR, OCLN, ROCK1, PIK3R1, CLDN4, GNAI2, ACTG1, PLCG2, MAPK14, CXCR4, ROCK2, PRKCG, NOX3, PIK3CA, RAPGEF3, CTNNB1, CTNNA1, ACTN3, CXCL12, MYL11, PRKCA, ESAM, PRKCB, NOX1, PIK3R3, PECAM1, VCAM1, ITGA4, RAPGEF4, CD99, PIK3CG, CLDN17, MYL2, CLDN15, MYL9, CLDN10, CLDN16, ITGB1, ACTN4, ARHGAP5, CLDN23, CLDN19

Column: oncotarget-06-8687-s002.xls-breast_down-regulated-Unnamed_113
Caption: and 2145 genes were dysregulated in breast and prostate tumor stromal, respectively (shown in **Supplementary File 2**)
Genes (206): ROCK2, ITGA6, FGFR2, PAK6, ABI2, PAK1, EGFR, BRAF, PAK4, PPP1CB, SSH1, PDGFD, FGF14, ITGA9, CRKL, ITGA1, RHOA, MYL11, PFN2, PXN, ARPC1B, FGFR4, PIKFYVE, TIAM1, VAV2, ITGA2B, ITGA4, FGF13, ITGB5, PDGFRA, TMSB4Y, FGF16, FGF23, FGF18, PDGFRB, ARPC2, CHRM5, ACTN1, CHRM2, CD14, ITGAL, FGF19, MYL10, FGF1, SOS2, ARAF, ITGB7, MYLK3, PIK3R5, PIK3R3, LIMK1, PIP5K1A, F2R, RAF1, ITGAV, FGF17, ARPC3, ENAH, PPP1CA, MYL9, ITGA7, PFN4, RAC3, FGF2, ARPC1A, DOCK1, ITGAD, NRAS, FN1, INS, SOS1, MYL7, ITGAX, CYFIP1, GNA13, IQGAP1, MYH10, SSH3, PAK3, PAK5, FGF5, NCKAP1L, BCAR1, BDKRB2, DIAPH3, RDX, PPP1CC, BDKRB1, PDGFC, IQGAP2, KRAS, BAIAP2, GNA12, GNG12, CSK, MYL5, FGF22, ITGB1, IQGAP3, ARHGEF4, PIK3CA, MOS, ITGA11, LIMK2, VAV3, FGF11, MSN, FGD3, MAP2K2, PFN1, ITGAE, ARPC5L, PIK3CD, FGF7, FGFR1, INSRR, PIP5K1C, CDC42, ACTN4, CFL1, CHRM4, ARHGAP35, CHRM3, GSN, SCIN, SSH2, BRK1, CFL2, VCL, DIAPH2, CYFIP2, GIT1, PPP1R12A, ARPC5, FGF20, PIK3CB, ARHGEF7, WASL, MYL2, APC, FGF21, MYLK, RAC2, ITGA3, MYLK2, MAP2K1, FGF12, PTK2, RAC1, ACTN3, PIK3R1, PAK2, HRAS, PIP4K2A, ROCK1, PIP4K2C, ARHGEF6, FGFR3, ITGA5, FGF3, ITGB4, PDGFA, ACTG1, MYL12B, NCKAP1, PDGFB, ITGA2, MAPK1, EZR, FGF9, ITGB2, CHRM1, MYH14, ACTB, PIK3CG, APC2, WASF1, WASF2, EGF, ITGA10, ARHGEF1, MRAS, ITGA8, MYH9, F2, CRK, PIP5K1B, TIAM2, VAV1, ITGAM, FGF8, WAS, ARPC4, FGD1, PIK3R2, MAPK3, RRAS, FGF4, FGF10, FGF6, PIP4K2B, ITGB3, ACTN2, ARHGEF12, RRAS2, MYL12A

Column: oncotarget-06-8687-s002.xls-breast_down-regulated-Unnamed_115
Caption: and 2145 genes were dysregulated in breast and prostate tumor stromal, respectively (shown in **Supplementary File 2**)
Genes (26): CLCNKB, ATP6V0E2, ATP6V1G3, ATP6V1C1, ATP6V0A2, ATP6V0D2, ATP6V0D1, ATP6V0A1, ATP6V1C2, SLC4A1, ATP6V1F, ATP4B, ATP4A, ATP6V1A, ATP6V1B1, ATP6V0E1, ATP6V1E1, SLC12A7, ATP6V1G2, CA2, ATP6V0A4, ATP6V1B2, ATP6V0C, ATP6V1D, ATP6V1G1, TCIRG1

Column: oncotarget-06-8687-s002.xls-breast_down-regulated-Unnamed_117
Caption: and 2145 genes were dysregulated in breast and prostate tumor stromal, respectively (shown in **Supplementary File 2**)
Genes (154): NDUFS4, CACNA1F, NDUFA12, NDUFS6, SDHD, CYCS, CALML5, NDUFB1, CASP9, NDUFB10, NDUFA13, UQCRFS1, ITPR3, PPP3CB, ATF6, LRP1, MT-CO3, NDUFB4, ATP2A1, CDK5, NDUFS1, MAPK1, NDUFV1, ATP5MC3, FADD, COXFA4L2, UQCRB, APBB1, TNFRSF1A, MAPK3, ADAM17, COX6C, PPP3CA, COX7C, BACE2, COX6B1, NDUFA8, CHP2, TNF, CACNA1S, COX7A2, UQCRQ, UQCRC2, PSEN1, SDHA, PLCB1, ATP5F1D, UQCR10, PSEN2, GRIN2C, MT-CO1, BID, ERN1, PLCB4, COX5B, GRIN2D, CDK5R1, FAS, COX7A1, NDUFB5, HSD17B10, NCSTN, NDUFA9, CASP7, GSK3B, NDUFA5, NAE1, COX6A2, COX7B2, SNCA, APH1A, NDUFC1, ATP5F1B, NDUFV2, PPP3R1, GRIN2B, GRIN1, IDE, COX8A, CALM3, COX4I1, APOE, MT-ATP6, BACE1, COX8C, COX4I2, PSENEN, IL1B, ATP5MC1, GRIN2A, NDUFA1, SDHC, NDUFS3, RYR3, UQCR11, NDUFB9, ATP5F1A, ATP5PD, ATP5F1E, ITPR2, MT-CO2, ATP2A3, COX7B, NDUFA7, CASP8, ATP5PB, NDUFB8, ADAM10, PPP3R2, CALML6, CACNA1C, NDUFB2, CACNA1D, NDUFB7, NDUFS2, CASP3, CYC1, COX7A2L, CAPN1, SDHB, NDUFA11, COX5A, NDUFAB1, NDUFS7, PLCB2, GNAQ, LPL, COX6B2, ATP5MC2, BAD, APAF1, APP, NDUFA10, ATP5PF, ITPR1, ATP5F1C, NDUFB11, NDUFA6, CAPN2, NDUFA2, NDUFA3, ATP5PO, NDUFV3, CALML3, NDUFB6, NDUFB3, NOS1, EIF2AK3, COX6A1, COXFA4, ATP2A2, UQCRC1, PLCB3, MME

Column: oncotarget-06-8687-s002.xls-breast_down-regulated-Unnamed_119; oncotarget-06-8687-s002.xls-prostate_up-regulated-Unnamed_53
Caption: and 2145 genes were dysregulated in breast and prostate tumor stromal, respectively (shown in **Supplementary File 2**)
Genes (117): NDUFB4, PRKN, UBE2L3, CYCS, UQCR11, NDUFA10, NDUFA9, MT-CO2, COXFA4L2, NDUFS7, NDUFS6, UBE2J1, SLC25A5, GPR37, NDUFA11, COX8C, NDUFA5, SLC18A2, ATP5MC1, NDUFB7, COXFA4, COX8A, NDUFC1, SDHA, NDUFB10, UBE2L6, SDHB, SLC25A4, VDAC3, PINK1, ATP5F1C, PARK7, SDHD, NDUFS3, CASP9, NDUFA3, NDUFB1, APAF1, SLC25A6, UBE2G1, UQCRC2, ATP5F1E, CYC1, COX6A1, UBE2J2, COX4I2, NDUFB8, UBA7, NDUFB5, COX4I1, NDUFV3, COX7B, NDUFA6, HTRA2, SDHC, NDUFS1, UBB, UBA1, SNCAIP, NDUFS2, ATP5F1D, NDUFA1, NDUFA12, COX6B2, SLC25A31, MT-CO1, ATP5MC2, UCHL1, UQCRFS1, NDUFB3, PPID, MT-CO3, NDUFAB1, ATP5PB, COX6C, COX7A1, SLC6A3, LRRK2, NDUFA13, CASP3, UQCRC1, SNCA, ATP5PO, MT-ND2, NDUFA7, NDUFV2, VDAC1, COX7A2L, ATP5MC3, ATP5F1A, VDAC2, UBE2G2, UQCRB, NDUFB6, NDUFA8, SLC18A1, COX5A, NDUFB9, TH, UQCR10, UQCRQ, ATP5PF, ATP5F1B, NDUFA2, NDUFB2, COX6B1, COX7C, COX6A2, COX7A2, MT-ND6, MT-ATP6, NDUFV1, ATP5PD, COX7B2, NDUFS4, COX5B, NDUFB11

Column: oncotarget-06-8687-s002.xls-breast_down-regulated-Unnamed_121
Caption: and 2145 genes were dysregulated in breast and prostate tumor stromal, respectively (shown in **Supplementary File 2**)
Genes (50): GRIA1, TP53, PPP3CB, MAP2K3, TNFRSF1B, GRIA2, CHP2, MAPK11, BCL2L1, CASP9, BCL2, DAXX, GRIN2A, MAP2K6, CYCS, PRPH, BID, PRPH2, GRIN2D, TOMM40, TNFRSF1A, SLC1A2, APAF1, PPP3CA, MAPK13, CCS, SOD1, PPP3R2, NOS1, GRIN1, TNF, DERL1, GRIN2C, BAD, PPP3R1, ALS2, GPX1, BAX, RAC1, MAP3K5, CASP3, NEFL, MAPK14, NEFM, MAPK12, TOMM40L, CASP1, NEFH, CAT, GRIN2B

Column: oncotarget-06-8687-s002.xls-breast_down-regulated-Unnamed_123
Caption: and 2145 genes were dysregulated in breast and prostate tumor stromal, respectively (shown in **Supplementary File 2**)
Genes (172): TAF4B, NDUFA11, UQCRFS1, CYCS, VDAC2, POLR2L, COX6B2, DNAL1, DNAI2, UQCRC2, DCTN1, ATP5F1C, ATP5MC3, COX7B, COX8C, CLTC, HDAC1, PLCB2, SDHC, CREBBP, NDUFA13, CREB3L4, HAP1, SLC25A6, COX7C, POLR2G, CLTB, SOD2, DLG4, MT-ATP6, NDUFA5, UQCRQ, DCTN2, COX7A2L, CASP8, AP2S1, SDHA, POLR2D, MT-CO2, PPARG, SDHD, GRM5, COX8A, COX4I2, NDUFB11, NDUFS2, GRIN1, ATP5PF, TP53, ATP5MC1, AP2A2, PLCB3, COX4I1, AP2B1, HIP1, ATP5PD, NDUFB7, NDUFB2, UQCR10, DNAL4, POLR2E, POLR2K, CLTA, NDUFA2, AP2A1, NDUFS7, IFT57, DNAH1, CASP3, SLC25A31, TBP, SLC25A5, TFAM, PPID, POLR2H, UCP1, SDHB, NDUFV1, COX7A2, UQCRC1, GPX1, UQCRB, NDUFA8, NDUFS3, SIN3A, HTT, NDUFA3, TBPL1, RCOR1, NDUFV2, CREB3L2, UQCR11, VDAC3, NDUFS4, POLR2J, COX6A1, ATP5PO, NDUFA7, AP2M1, POLR2I, CREB3L1, NDUFS6, NDUFA10, CREB3L3, DNAI1, CYC1, TGM2, DNAH3, DNAH2, POLR2A, NDUFB9, CREB5, NDUFB4, DCTN4, HDAC2, ATP5F1E, COX6B1, NDUFB6, GRM1, COX7A1, MT-CO1, PLCB4, COX6C, COXFA4, COX5A, COX5B, NDUFA12, CREB1, BDNF, NDUFS1, COX7B2, BAX, NDUFC1, ATP5PB, POLR2F, SP1, SLC25A4, REST, GNAQ, COXFA4L2, NDUFB8, NDUFA6, NDUFB3, NDUFB10, MT-CO3, COX6A2, SOD1, CLTCL1, NRF1, GRIN2B, POLR2C, ATP5F1B, NDUFB5, NDUFA9, NDUFAB1, ITPR1, BBC3, ATP5F1A, NDUFV3, NDUFA1, POLR2B, ATP5MC2, NDUFB1, VDAC1, PPARGC1A, EP300, DNALI1, CASP9, CREB3, ATP5F1D, PLCB1, APAF1

Column: oncotarget-06-8687-s002.xls-breast_down-regulated-Unnamed_125
Caption: and 2145 genes were dysregulated in breast and prostate tumor stromal, respectively (shown in **Supplementary File 2**)
Genes (68): CDH1, ARPC1A, ARHGAP10, ACTG1, ARPC5L, ARPC5, DOCK1, CTNNA1, ARPC3, HCLS1, CAV2, CTNNA3, CDC42, ARPC2, CLTC, FN1, CBL, WASL, SHC3, CTTN, WASF1, PTK2, CTNNB1, CLTB, BCAR1, ELMO1, ARHGEF26, PIK3CD, PIK3CG, WASF2, PIK3R3, DNM3, DNM1, CLTCL1, RHOA, MET, ARPC4, CRK, MAD2L2, ITGB1, SHC1, CLTA, RHOG, RAC1, CAV3, PIK3R2, WAS, CAV1, CD2AP, CBLC, PIK3CA, PIK3R5, GAB1, CTNNA2, PIK3R1, VCL, CRKL, DNM2, PIK3CB, CBLB, SHC4, ITGA5, PXN, ACTB, DNM1L, ILK, ARPC1B, SRC

Column: oncotarget-06-8687-s002.xls-breast_down-regulated-Unnamed_127
Caption: and 2145 genes were dysregulated in breast and prostate tumor stromal, respectively (shown in **Supplementary File 2**)
Genes (52): ACTB, TJP2, ATP6V1B2, CFTR, ATP6V1G3, ATP6V1C2, SEC61A1, PRKCA, PRKACA, ATP6V1F, ERO1A, ATP6V1G1, PRKCG, PLCG1, KDELR3, ARF1, ATP6V0D2, TCIRG1, PRKACB, SEC61B, KCNQ1, ATP6AP1, KDELR2, ATP6V1G2, ATP6V1A, PLCG2, PRKX, SLC12A2, KDELR1, ATP6V0B, PRKCB, ATP6V1H, SEC61G, ATP6V1E1, ATP6V0A4, PRKACG, ATP6V1D, PDIA4, ACTG1, ATP6V0D1, TJP1, ATP6V0E2, SEC61A2, ATP6V0A2, ADCY9, MUC2, ATP6V0E1, ATP6V0A1, ATP6V1C1, ATP6V0C, ATP6V1B1, ADCY3

Column: oncotarget-06-8687-s002.xls-breast_down-regulated-Unnamed_129
Caption: and 2145 genes were dysregulated in breast and prostate tumor stromal, respectively (shown in **Supplementary File 2**)
Genes (50): EZR, CD14, LY96, KRT18, YWHAZ, TUBB1, ACTB, HCLS1, WAS, ARPC4, TUBA1C, TUBA1B, TUBA8, ARPC1B, ARPC3, PRKCA, TUBA4A, TUBA1A, CTNNB1, TUBB, CDC42, OCLN, TLR5, NCK1, ARPC5, WASL, ARHGEF2, CDH1, TLR4, TUBB2A, FYN, NUCLEOLIN, ITGB1, ARPC1A, CLDN1, ARPC2, ROCK1, NCK2, RHOA, YWHAQ, TUBB4B, ABL1, TUBAL3, TUBB3, TUBB6, ACTG1, CTTN, ROCK2, TUBB2B, ARPC5L

Column: oncotarget-06-8687-s002.xls-breast_down-regulated-Unnamed_131
Caption: and 2145 genes were dysregulated in breast and prostate tumor stromal, respectively (shown in **Supplementary File 2**)
Genes (59): VCL, HCLS1, ARPC1B, WASL, MAPK3, ELMO1, MAPK1, ATG5, WASF1, UBE2D2, ITGA5, CDC42, CXCL8, ITGB1, NFKBIB, ARPC4, CRKL, ABL1, FBXW11, NFKB1, RIPK2, CSK, CRK, ROCK1, RELA, ACTG1, PFN4, IKBKB, MAPK14, MAPK12, WAS, U2AF1, ACTB, MAPK8, WASF2, PFN1, MAPK13, ARPC2, ARPC5, CHUK, MAD2L2, RHOG, BTRC, ARPC1A, MAPK9, DOCK1, MAPK11, RAC1, ARPC5L, IKBKG, ROCK2, ARPC3, PFN2, CTTN, NOD2, MAPK10, NOD1, NFKBIA, CD44

Column: oncotarget-06-8687-s002.xls-breast_down-regulated-Unnamed_133
Caption: and 2145 genes were dysregulated in breast and prostate tumor stromal, respectively (shown in **Supplementary File 2**)
Genes (64): IL12A, MAPK3, ITGAM, NFKBIB, TNF, MAP3K7, RELA, IRAK1, JUN, ELK1, ITGA4, NFKBIA, FCGR2C, HLA-DMA, TAB1, CR1, HLA-DQA1, HLA-DOB, IFNGR1, TGFB3, IFNGR2, C3, HLA-DRA, HLA-DOA, CYBA, MARCKSL1, TGFB1, IFNG, HLA-DRB4, PTGS2, TLR2, TAB2, FCGR2A, MAPK11, JAK2, TGFB2, MYD88, HLA-DMB, TRAF6, ITGB1, PTPN6, IL4, IL12B, HLA-DPB1, MAPK12, NCF2, TLR4, IL1A, JAK1, MAPK1, MAPK14, MAPK13, PRKCB, FOS, IRAK4, NOS2, ITGB2, NCF4, FCGR3B, NFKB1, IL10, HLA-DPA1, IL1B, FCGR1A
